Source: Rummagene, which extracts columns of genes from supplementary tables. Genes are given as human symbols even where the study used another organism, and not in the table's order.

Genes (185): ABLIM3, ACP5, ADAMTS3, ADGRE5, ADORA2B, AKR1E2, ANO3, AOX1, APBB1IP, ARFGEF3, BAALC, BAHCC1, BATF3, BCL2L11, BEX1, BMP2, C12orf75, C17orf107, C1R, C1S, CADPS2, CAPN3, CCDC120, CCDC85A, CCDC89, CDA, CFAP251, CHRNA5, CNIH3, CNNM1, COL12A1, COL14A1, COL16A1, COL18A1, COL1A1, COL1A2, COL3A1, COL5A2, COX7A1, CRISPLD1, CRISPLD2, CRYBB2, CTSK, DACT1, DAPK1, DGAT2, DKK1, DOCK2, DOK3, DUSP14, EFEMP1, EMX2, EN1, ENO3, EPOP, F10, FAM169A, FBLN5, FBXO34, FKBP11, FLT1, FOXD2, GAREM1, GAS1, GAS7, GIPR, GLIS3, GRP, GSAP, GSN, GSTM5, HAND2, HCLS1, HIVEP3, HNMT, HOXA10, HOXA11, HOXA4, HOXA7, HOXA9, HOXB2, HOXB3, HOXB4, HOXB5, HOXB7, HOXC10, HOXC11, HOXC4, HOXC5, HOXC6, HOXC9, HOXD4, HOXD8, HSD3B7, ICAM2, IGF1, IL26, INTS6L, ITGB4, KCNIP4, KHDRBS3, KRT34, KRTAP2-3, LBH, LIMCH1, LIMK1, LYL1, MACROD2, MAF, MAMLD1, MAPKAPK3, MEI1, MFGE8, MGAT5B, MMP17, MPZL3, MYADM, MYO15B, NCAM1, NEURL1B, NPR3, NRG4, OSBPL3, PARD6A, PCOLCE2, PCSK5, PEDS1, PEG10, PELI1, PHKA1, PI16, PITX2, PKNOX2, PKP1, PLA2G4C, PLEKHG4B, PLXDC2, PPFIBP2, PSG1, RAC2, RCAN3, RIMS2, SCG2, SERPINF1, SGCA, SGCG, SH3RF2, SLC27A1, SLC6A17, SNTA1, SOBP, SOX4, SPC24, SPMIP4, SPON2, STAC, SULF1, SUSD5, SYPL2, SYT15, TBC1D31, THRB, THSD4, THY1, TJP2, TLE1, TMEM119, TMEM144, TMEM86A, TNFAIP8, TPST2, TRIM61, TRPV2, TSHZ2, UBE2QL1, VAT1L, VEGFA, VLDLR, ZFP37, ZIC4, ZNF169, ZNF530, ZNF536, ZNF714, ZNF79
Column: 12967_2025_6191_MOESM1_ESM.docx-0-Gene

Paper: PMC11808978
